Source: Rummagene, which extracts columns of genes from supplementary tables. Genes are given as human symbols even where the study used another organism, and not in the table's order.

Genes (728): HMGB3 ASAH1 DPPA4 IFI16 MCOLN3 GTF2A2 GTF3A UTP14A PRKDC JPT1 PSMA4 CFC1 HLA-B SYNGR2 COX7A2 S100A14 FUT8 LAMA1 ADAMTS9 CENPW CKS1B MAP1B APOA1 TBCA PAICS NIFK SH3KBP1 HMGB1 PITX2 ISG15 CTSD SRM S100A6 RAB3B SLC16A3 DDOST S100A10 HES6 ANXA11 SPARC POU5F1 FN1 TFRC CNN2 TLE4 MRPL40 KIF21A BAZ1A COPS3 OAF ROR1 SESN3 TMEM97 SNRPE SNRNP27 GJA1 CTSL PRSS8 WFDC2 DKK1 ITM2B NUCKS1 LRP1 JUP NOTCH3 APELA MCM7 FKBP4 TYRO3 ITGAV TUBA1B CDX4 COL1A2 LEF1 EFNB2 CENPE EIF5 PFDN2 ERRFI1 GADD45G PTMA PDPN CST1 DDX21 MYO10 PSAP SEPTIN11 WLS TMSB15A DNAJA1 EPB41L2 SNU13 FLT1 NAA38 CTNNA1 LIPG FLNA CKS2 AGL PIMREG EZR EPAS1 IFT57 TOP2A DNAJC15 LIX1 SMS FGF19 IGFBP4 SNRPB PMP22 IFITM2 HDDC2 MYL6 GRPEL1 PRSS23 CXCL12 DEK AK4 APOE S100A16 SRSF7 CD81 FTH1 SLC3A2 PTPRF ANXA2 MCM3 TOMM40 COL6A1 UCK2 MYLIP EVX1 NUCB2 GLB1 KDELR2 UACA GAL CENPF TMBIM6 FOS LRRN1 TBXT PLA2G2A ZEB2 PCDH7 TERF2IP TMT1A NSA2 PRPH AKAP12 APLP2 BIRC5 LUM CYB5A FLNB PLS3 PSMA7 COL5A1 HAPLN1 ZNF503 HPGD LAMP1 TGFBI ISM1 LY6G6F-LY6G6D PRMT1 EDIL3 SET TRMT10C ITGA6 PTTG1IP PRXL2A SUPT16H SERINC5 RTL8C APOC1 DAAM1 NQO1 PARK7 CENPV HLA-A GRN MYO6 ERP29 IGFBP6 HMGN2 SLC6A6 CCT2 DCPH1 APOA2 HSD17B4 WSB1 NT5DC2 ARL4C LY6E TWIST1 BRIX1 MED31 CCNB1 DAB2 SNRPA1 DBI CD47 SMC6 TTC3 LYAR TYMS TMBIM1 COL4A2 PEG10 RGS5 ARHGDIA SNRPF HSPE1 B4GALT1 SH3BGRL3 ERBB4 RBMS1 FBLN2 ATP6AP2 TMEM98 CBX1 SNAI2 LIMCH1 RRP15 PRRX1 TSTD1 TXN MACF1 HAUS1 UGP2 RBPMS SPINT1 MLXIP GPATCH4 CHORDC1 AP1S1 DSTN ZFP36L1 IPO5 ATF3 CHEK1 SLC7A7 RPRM RAB25 RAB11FIP1 CCDC34 AMIGO2 PPP1R3B MYH9 HLA-C YBX1 PTCH1 CCT6A RPA3 BUB3 ATP6V1G1 GM2A FRAS1 PERP PA2G4 MYL9 B2M ORC6 CAPN2 RPS26 PLAAT3 MRTO4 VBP1 B3GNT2 FLRT3 FNBP1L CCDC80 SPINT2 CTNND1 TMED9 CD99 PLEKHO1 TLE5 TBX3 MFGE8 RPL22L1 SLC7A8 ADRM1 DST POMP RGS2 PLAGL1 CEMIP2 CCND2 TCHP LGALS1 DSP CDH3 MRS2 SERINC3 CST3 ATP1A1 HOXB6 SKA2 ADD3 LIMD2 SSRP1 SULF2 SLC2A1 MYCN HMGCS1 IGFBP3 SRSF3 AMOT CDK6 ANP32B FGFR1 SQSTM1 CKAP2 CXADR DLL3 HMGB2 NPW CLIC1 NOP56 MEST ADGRA2 EIF4EBP1 CAMK2D KDM6B NOP58 CACYBP HSPD1 ASNS PKIG CD9 TRIML2 LANCL1 HOXA9 NTS CD1D MPHOSPH6 NUCLEOLIN ARPC2 CLU DDX18 EXOSC4 NUDT4 NASP MLLT11 CRABP2 MLLT3 EPCAM COL4A1 TIMP2 ATP2B1 SKAP2 TIMM13 RHOBTB3 PCLAF HAND1 DUSP6 LASP1 CD63 CMSS1 CAPN1 H2AX COL3A1 RBP1 CDH11 HOXA1 CDK1 CCT5 ID1 HOXC6 LSM2 CLDN7 CENPM QKI CLDN4 NHERF1 TMEM123 TPM2 HGF SALL4 HOXA11 FARP1 BOP1 COL6A3 SNRPD1 ZNF516 BRI3 FST HNRNPAB MANBA PLPP3 RPS13 TOP1 NDUFA6 KRT18 CAST ANKS1A RSL1D1 GNB4 H2AZ1 SPTBN1 HEXB PHGDH ARHGAP29 L1TD1 PBDC1 RNASEH2B CSRP2 HSPA8 TMA16 CARHSP1 ANP32E ANKRD12 PGF SALL1 CDH1 GNAS CTNNB1 UBE2S GNG11 ATP1B1 CD24 NRP2 CAMK2N1 AP1S2 ANK3 CCT3 RPS14 STOM PCDH17 ADAMTS1 PODXL WNT5A SMC2 LAPTM4A PIK3R1 EMG1 HELLS SMAD9 CDK4 MRPL48 SLC39A2 MT1X ZFHX3 WNT5B ART5 IGF2BP1 ZNF765 NME1 BMP7 PXDN GMNN IVNS1ABP ALCAM FABP5 SLC29A1 PSMC1 DDX1 HOXB9 MEIS2 SEMA6A HOXA7 PBK LIFR TLE1 SNAI1 CHD3 CBR1 TM7SF2 CA12 PITX1 LAMP2 H4C3 TMEM141 DAG1 BTF3 SDCBP SPATS2L KRT8 FREM2 MCM4 GOLGB1 AOPEP MTHFD2 STX3 EBNA1BP2 SERPINE2 BASP1 KPNB1 CSNK1A1 GSN CDKN1C NPC2 MSX2 KNOP1 PLXNA2 ODC1 SOX11 CDV3 TERF1 BMP4 TIMP1 EIF2S1 DTYMK RANBP1 GTPBP4 SAT1 IER2 MTDH P4HB ZC3H15 CLDN6 DLX5 CD59 FZD10 TPM1 RAP1B GLMP PLIN2 NOP16 SOX4 RRM1 GLRX KRT19 HEY1 CYB5D1 MMP14 MAGOH PHACTR2 FDPS AAMDC SLC2A3 NKD1 IQGAP1 CBX3 GATA3 YAP1 RBFA FOXH1 IGF2R AHNAK NPM1 NAV2 NDFIP1 SACS COL18A1 RPL6 SLC38A2 CD74 MYL12B RBM8A RAN ANXA4 RBM47 HOXB3 APCDD1 DRC11 ANGPT2 TMEM88 TNNT1 PDCD5 NAE1 EIF3K FADS1 SLIRP PLD3 SERPINB9 AGRN PTN ISL1 MIX23 GOLGA2 LMNA LCP1 HOXA13 FOSL2 STIM2 CRHBP SERF2 PTK7 VCAN PBX1 SSB FOXF1 CRB2 PPP3CA LAMB1 SNRPG SNRPN GPRC5C LYPD6B NME4 EIF5A PCBD1 CLSPN SLC38A1 RRM2 TBX4 H2AJ MVD RRBP1 ABLIM1 ANXA1 HAPLN3 APLNR HOXB4 IGFBP2 FEN1 COL1A1 NDUFAF4 DCTPP1 CHCHD10 ITGB1 MAD2L1 CHCHD2 PCNA SELENOP AKAP9 DBF4 ID3 NECTIN2 CTSB CCDC59 INSIG1 DUT GOLGA4 HSBP1 ATP6V0E1 SLCO2A1 LDHA NPY MME PKP2 NENF ACAA1 GSTP1 GLTP SECISBP2L CDX1 HS3ST1 HSP90AB1 S100A11 TUBB4B ANXA3 NSDHL TRIM24 APP CDX2 CALD1 ATP5PD ACTN4 PLOD2 HES1 HSP90AA1 AURKA SNX3 CCT7 MESP1 MAGED1 BAMBI HOXA3 CITED2 F11R FOXP1 SERPINH1 EBPL SEC31A LPGAT1 CYCS SVIL PUM3 CNN3 HTATSF1 RABGGTB GREB1 POLR3K TUBB2B ACAT2 EXOSC8 ERG28 BSG UNC5B TIMM17A CTSV VAMP8 ESRP1 RPS5 HAND2 PHLDA1 VAT1 FDFT1 CKB TUBB2A FTL SHISA5 TBX2 DPYSL3 TFAP2A IDI1 MYL12A OLFML3 UBE2T MGST3 ITM2A GATA6 HOXA10 WDR1 TNFRSF19 ARLN NDUFAF2 NID2 NEU1 CACHD1 EIF3J EIF4A1 MXRA8 SLC44A1 SPRING1 RPL14 COX7C SHISAL2B TFPI PYCARD ADISSP PTGR1 C1QBP
Column: mmc2.xlsx-Supplementary_Table_2-gene
Caption: Supplementary data 2

Paper: PMC9193610
